Paper: PMC7359125
Source: Rummagene, which extracts columns of genes from supplementary tables. Genes are given as human symbols even where the study used another organism, and not in the table's order.

Column: ACN3-7-1158-s001.xlsx-All_gene_values-Gene
Caption: Table S1. Differentially regulated genes between SMA type 3 patients and healthy controls  Click here for additional data file
Genes (540): KAT6B, WDR44, RP2, PLK3, TXNL4B, TPBG, LRRC47, PGF, IFT122, MPV17, MST1, ALG8, WDR45B, LRRC8D, DGKD, EIF6, ZNF468, PRSS23, KLHL20, RAP2A, TMEM176B, AURKAIP1, GOLPH3, ASNS, DPYD, MORC3, POLR2J, IL4R, E2F3, GLI2, PARP6, SEC31A, POPDC3, LRIF1, IMPA1, BCL10, GPD2, SPG7, SAMD9, VAPA, MEX3C, ATP6V1C1, CDK5RAP2, BCS1L, SLC15A1, COCH, TRPS1, AGT, LSM1, IRS1, ZSCAN16, VAMP7, PRKAG2, SIRT1, CYB561D2, RBM10, NUDT11, C1RL, GPC4, TOPORS, DMAC2, EEF1B2, NEDD9, COX5B, AGPS, LBP, TVP23B, STAT3, HARS1, FBXO3, ZNHIT6, INSL3, BLTP3B, DLD, GATM, KAT2B, DDX49, PEF1, HNRNPL, SCAMP3, BBS4, SNX4, LIF, TTLL5, RAP2B, HERC3, GNB5, FOXA2, MAP4K5, SPOP, PPM1D, HTRA2, MTA2, CMTM6, ATP5MC1, LGALS4, ELK4, CCT7, CDK5RAP1, MZT2A, ATP5MC2, NSUN6, ZMYND11, ATP7A, POF1B, EIPR1, RFX7, STN1, SLC25A28, NDUFA3, UBR4, ANXA1, SCPEP1, FOLR1, GPX2, CUEDC2, TNF, TMEM223, RPL29, HEMK1, ATP6V0E2, MTF2, TMEM161A, VEZF1, TNFSF10, ANXA6, ANGPT2, PLTP, CDC50A, ZC3H12A, CD79A, EIF2D, THUMPD1, HPD, SLC12A6, ACOX2, DRC8, SNRNP25, ZNF304, CAMSAP1, RORA, PXMP2, ELOVL4, KIF5C, LPAR6, COPS6, ADAMTS5, ARFGEF1, YIPF2, OTUB2, CYBA, SNIP1, PRDX3, GTPBP8, PICALM, FKTN, DDX39A, PKNOX1, TRAPPC2L, MAGED1, CCNB1IP1, DHCR7, ZFAND6, COQ2, MAT2B, ATP6V0A2, CCNG2, TRAF3IP2, PQBP1, ZNF32, VPS52, DNAJA2, SDR39U1, FLRT2, INSM1, CDHR1, EPHB6, ARFIP2, GBP1, MED13, TUBA1A, TRIP6, PLAU, ATOX1, ZNF222, CD63, ZNF652, CCL20, NOLC1, NDRG3, RABAC1, CERT1, C2CD2, AFF4, RTF1, ARAP2, TSPAN8, XYLT2, TKT, IL11RA, CPEB3, NADSYN1, PPP4R1, DPY19L4, LRRC41, INVS, ANK2, TELO2, CALB1, ADIPOR2, TBC1D16, SKI, TRMT1, MID1, FLNC, IL18, PXMP4, RAB11FIP2, HNRNPA0, LMNB1, PKIG, RGS16, BPNT2, NT5C2, AGR2, PLPBP, MEX3D, ZNF133, TCTN1, RAB8B, BBX, TXNL4A, RNF38, CARMIL1, POMGNT1, DKK2, DBI, FMR1, EIF2B3, STK25, ABCB1, MCM9, SLC5A6, CREBBP, FAHD2A, STXBP3, KAZALD1, SLC44A1, P3H1, TMCO6, IL22RA1, SLC35A3, ADAM17, DYNC1LI2, GSDMB, GLCE, LRRC8B, GSTA4, TOR1AIP1, SIRPA, TGFBR2, GAR1, POLR2D, TBK1, ATP2B1, DSTYK, APC, CUL1, TIMM17B, IL1RAP, CEP112, GAP43, OXR1, PTGER4, AUP1, PPIF, KIF2A, USP25, TMEM176A, DNAJB1, SLFN12, CKLF, SYNJ1, CCT3, ETV6, GSTP1, NIPBL, TXNRD1, ARMCX3, COPZ1, APOL3, LHFPL6, UNKL, PARP8, VPS26A, NLRP2, VPS4B, STARD5, ADSS2, MTA1, NIPSNAP2, NAXD, RIF1, TTI1, NEFM, MYO15B, RBM38, SPN, PUF60, NKX3-1, TOX, SLC6A8, TCF7L2, NME4, TFPI2, CDC73, POLD4, ANKRD12, MAGEL2, MAT2A, AIP, NAT9, RUNX1T1, RRS1, MYO6, ACAA1, CLIP2, GCLM, FARS2, PRSS3, SSX2IP, RAB31, CAD, RASGRP3, MEF2C, DEK, DUSP10, GNPAT, NHP2, MTM1, RPAP1, PKN2, CCDC6, NDUFB11, RNASEH2A, HSD17B2, TRIM33, CFH, NCK1, KIF5B, KLRC3, ZZZ3, ATP1A2, FZD10, TBX3, ECSIT, PDP1, ZNF264, FKBP11, ERO1A, CREM, CASP2, SMNDC1, F2R, PIEZO2, CNOT6, GTF2E1, CMTR1, ANAPC1, MRPS7, ZNHIT1, PAK6, NAA50, SETD1B, TRAPPC12, ENPP2, SPHK1, TMEM33, TACSTD2, SLAMF1, DR1, MEF2A, ASTN2, MYL6B, TOX3, FGF9, BMX, LGR5, MMP16, SRSF6, USE1, STXBP1, FRG1, PPM1A, SEMA4F, ZNF134, ELOB, ST3GAL6, ADRB2, SATB2, IMMT, BEX1, LETMD1, CCL4, TNFRSF17, GNPTAB, RAP1A, RRN3, NUDT1, NRDC, GSPT1, KRT76, ATP5MF, NIT2, ATP5PD, SDAD1, STK38L, OSBPL11, FBXO21, PDE6D, QTRT2, PHKA2, BRAF, CRYZ, PXN, ZNF350, LMO4, CAPRIN1, ACOX1, BCL7B, ZNF385D, LIPG, EIF2B2, EIF2B5, MARCHF5, MAP3K1, KRAS, TCTA, BNIP2, NID2, EDF1, ZNF200, FERMT1, USP1, OTULINL, ASB7, RAD52, FA2H, PSMD8, SLC39A14, GZMH, EMC2, DDX27, ZMAT4, SDCBP, SENP6, IDS, DPH2, BAG4, UBQLN2, ARL14, UBE2K, GM2A, PPARG, IQGAP2, DSC1, ASAP3, PDE8A, DXO, DHPS, SLC25A24, PTPN12, ZCCHC2, TBX21, RAB7A, NDUFS8, ERAP1, RFTN1, FAT4, SS18, GRAMD1B, NDUFAF3, SOAT1, TRAF6, FAS, GART, CRK, CORO1C, SUCLG1, ADA, CDK2AP1, JAM2, ANXA7, SQOR, ATF1, CTSE, OSBPL8, TMEM39A, MTERF4, B3GNT2, SLK, UQCC1, MARCO, AKIRIN1, GMPPA, HIPK3, UBE2G1, ICAM1, PLA2G4C, ZMIZ1, MAD1L1, NCOA2, ATP6V1F, KYAT1, INTS11, SGMS1, TTC27, PDPN, RAB22A, TECR, MARCHF3, GCA, VPS37C, N4BP1, ABI3BP, GADD45GIP1, SLC25A6, CLDN18, CD22, IL6, P2RY2, NBAS, LMCD1, PPM1B, MIF, UQCRQ, MECP2, HSDL2, SLC43A1, PTGS2
